Paper: PMC4636226 (part 3 of 18)
Source: Rummagene, which extracts columns of genes from supplementary tables. Genes are given as human symbols even where the study used another organism, and not in the table's order.

Column: pone.0141171.s005.xls-results_0_01_ALL_ENSG-CONvC
Caption: This file includes count-based expression data (matrix_counts) and the comparison matrix inputs for DESeq analysis and an overview of the results.(XLS)  Click here for additional data file
Genes (1384): AARSD1, ABCA1, ABCA7, ABI3, ACADM, ACIN1, ACKR3, ACSL5, ACTA2, ACTR2, ACTR3, ADA, ADAMTS1, ADAMTSL2, ADAT2, ADCY4, ADGRB1, ADGRG5, ADISSP, ADM5, ADPRS, AFG2B, AFMID, AGPAT2, AHCY, AIDA, AIM2, AK1, AK2, AKAP12, AKAP7, AKAP8, AKAP8L, AKAP9, AKR7A3, AKR7L, ALDH1B1, ALDH9A1, ALKBH1, ALKBH6, ALOX5AP, ALOXE3, ALS2CL, AMY2B, ANKHD1, ANKHD1-EIF4EBP3, ANKRD11, ANKRD12, ANKRD13D, ANKRD22, ANKRD23, ANKRD36, ANKRD36B, ANKRD36C, ANKRD61, ANKRD9, ANO8, ANO9, ANXA4, ANXA5, AP1AR, AP1G1, APBB3, APOBEC3C, ARC, ARF3, ARFGAP1, ARHGAP21, ARHGAP33, ARHGAP8, ARHGEF18, ARID4A, ARID5A, ARL11, ARL5B, ARL6IP4, ARL6IP5, ARL6IP6, ARLN, ARPC5, ARRDC2, ARSD, ASAH1, ASCC1, ASIC3, ASPNAT, ASTL, ATAD3B, ATF7IP2, ATG14, ATG16L1, ATG4D, ATG9A, ATP13A4, ATP2B1, ATP5MK, ATP5PB, ATP6AP2, ATP6V0E1, ATP6V1D, ATXN7, AVIL, AVPI1, AXIN2, B3GALNT1, B3GNT9, BACC1, BAIAP2L2, BAIAP3, BCAS1, BCL2, BCL2L1, BCL2L13, BCL2L14, BCL2L15, BCL3, BCL9L, BICRA, BIK, BIVM, BMAL1, BMP3, BOK, BRF1, BRICD5, BRK1, BST2, BTBD19, BZW2, C17orf107, C19orf12, C1GALT1C1, C1QC, C1QTNF12, C1QTNF3, C1QTNF6, C1orf159, C1orf162, C20orf204, C22orf23, C2orf92, C4orf33, C5orf24, C8orf58, C9orf72, CA1, CABP4, CACNA1I, CALML6, CAPG, CAPRIN2, CAPS, CARD16, CASP1, CASP4, CASZ1, CAT, CATSPER2, CAVIN1, CBFB, CBS, CBX8, CCDC102A, CCDC134, CCDC157, CCDC17, CCDC174, CCDC180, CCDC188, CCDC78, CCDC88C, CCDC9, CCDC93, CCNB1IP1, CCNE1, CCNJ, CCNL1, CCNL2, CCNT1, CCR4, CCR9, CCT5, CD1A, CD24, CD28, CD320, CD33, CD48, CD53, CD79B, CD8B, CDCA7, CDH23, CDHR5, CDK11A, CDK16, CDK4, CDK5, CDK6, CDKN2B, CELF1, CEP164, CEP19, CEP295, CEP295NL, CEP43, CERS2, CFAP44, CFAP45, CFD, CFDP1, CFL1, CGREF1, CH25H, CHD1, CHD5, CHD7, CHIT1, CHKB, CHMP4A, CHMP5, CHP1, CHRNB1, CHRNE, CHSY1, CHTF18, CIAO2A, CKAP4, CKS1B, CLASRP, CLCF1, CLCN2, CLDN15, CLEC18B, CLIC3, CLK1, CLK3, CLK4, CMPK2, CMSS1, CMTM8, CNIH1, CNTD1, CNTNAP1, COA4, COL1A1, COL7A1, COMMD8, COQ5, COQ6, CORO6, COX7A2L, CPNE2, CRABP2, CREB3, CREBZF, CREM, CRNKL1, CROCC, CSAD, CTC1, CTH, CTLA4, CTSC, CTSK, CTSS, CUEDC2, CUX2, CX3CR1, CXCL10, CXCL13, CXCL16, CXCR3, CXCR5, CXorf65, CYB561A3, CYB5A, CYFIP2, CYP2J2, CYP46A1, D2HGDH, DAD1, DARS1, DBF4, DBH, DCAF16, DCAF4, DCK, DCLRE1A, DCTN6, DCTPP1, DDIT3, DDN, DDX47, DDX51, DDX56, DDX60, DENND2C, DENND4B, DENR, DEPDC5, DGCR6, DGKE, DHRS3, DHRS4, DHRS7, DHX8, DIS3L2, DLEC1, DLG5, DLGAP1, DMAC1, DMPK, DMTF1, DNAH1, DNAH17, DNAJB1, DNAJB13, DNAJC10, DNAJC27, DNAJC6, DNASE2, DNHD1, DPP4, DPY30, DRC5, DRD4, DTD2, DTHD1, DTX3L, DUSP4, DUSP8, DVL1, DYNLL1, DYNLT4, DYSF, DZIP1L, EAF2, EBLN2, ECH1, EDA2R, EDRF1, EEF2K, EEIG2, EFHD1, EGFL6, EIF2AK3, EIF2S2, EIF3I, EIF4EBP2, EIF5, ELF3, ELL2, ELMO3, ELOVL3, EME2, ENC1, ENGASE, ENO1, ENO3, ENPP3, ENPP5, EP300, EPAS1, EPDR1, EPHA4, EPHB1, EPHB4, EPHB6, EPN2, EPSTI1, ERCC3, ERCC5, ERICH3, ERMN, ERO1B, ERP44, ERRFI1, ERVK3-1, ETNK1, ETV3, ETV7, EXD3, EXOG, EXOSC5, EXT1, FAM133B, FAM177B, FAM193A, FAM193B, FAM209A, FAM209B, FAM229A, FAM241A, FAM3A, FAM81A, FAR2, FAT1, FBRSL1, FBXO6, FCER1G, FCRL3, FCRLB, FEM1C, FGF9, FGFR1OP2, FGFR2, FGFRL1, FGR, FHIP2A, FHIP2B, FKBP5, FLT3LG, FLYWCH1, FNDC10, FNIP1, FOXK1, FRMD4A, FSD1L, FST, FUCA2, FZD3, FZD8, FZR1, GABARAPL1, GABPB2, GALNT13, GALNT2, GALNT7, GALNTL6, GALR2, GAPT, GAS6, GATM, GBE1, GBP1, GBP4, GCA, GCNA, GCNT1, GCOM1, GCSAML, GDI2, GDPD3, GDPD5, GEM, GFPT2, GGCT, GGTA1, GIGYF1, GJB6, GLB1, GLI4, GLYCTK, GM2A, GMEB2, GMPR, GNAI1, GNAO1, GNG5, GNGT2, GNPTAB, GOLGA1, GOLGA4, GOLGA8A, GOLGA8B, GOLGB1, GON7, GORAB, GP1BA, GP5, GPC2, GPCPD1, GPR132, GPR152, GPR160, GPR18, GPR183, GPR3, GPR35, GPR75, GPS2, GPX1, GRAMD2B, GRHPR, GRIK4, GRIN2C, GRIN3B, GRM2, GRN, GRSF1, GSR, GSTO1, GTF3C6, GTSF1, GUCY1A1, GUCY2C, GYPE, H2BC12, H2BC5, HAUS1, HAUS3, HAUS8, HBM, HBP1, HDAC10, HDDC2, HDX, HERC5, HERC6, HGD, HIC2, HIGD1A, HIKESHI, HIP1R, HMBOX1, HMGN4, HOXB2, HPS3, HRH4, HS3ST1, HSD17B12, HSF2, HSF4, HTATIP2, HYI, HYPK, IBA57, ICMT, ICOS, IER3IP1, IER5L, IFFO1, IFI27, IFI35, IFI44, IFI44L, IFI6, IFIH1, IFIT1, IFIT3, IFITM1, IFITM2, IFNGR2, IGBP1, IGFALS, IGFBP7, IGFL2, IKBKG, IKZF4, IL11RA, IL12RB2, IL17RC, IL1R1, IL20RB, IL21R, IL2RA, IL2RG, IL4, IMPDH2, INPP5A, INPP5E, IQGAP1, IRF2BP2, IRF5, IRF9, IRGQ, IRS1, IRS2, ISG15, ISG20, ITPR3, ITPRIP, JARID2, JMJD1C, JMJD6, JMJD7-PLA2G4B, JMY, JOSD1, JPT1, KANSL2, KARS1, KATNIP, KBTBD2, KCNAB3, KCNC3, KCNK7, KCTD12, KDM2A, KDM3A, KDM6B, KDM7A, KDM8, KIAA2013, KIF22, KIFC2, KLF3, KLHDC7A, KLHDC7B, KLHL17, KLHL24, KLHL29, KLRC1, KLRD1, KLRK1, KMT5C, KRCC1, KRT72, KRT73, KRTCAP2, L3MBTL1, LAG3, LAMP2, LAMTOR2, LAPTM4B, LAT, LCAT, LCP1, LDB2, LETM2, LGALS3BP, LGALS4, LGALS9, LIME1, LIN7C, LIPA, LMAN1, LMBR1L, LMLN, LMNA, LMNTD2, LMTK3, LOC400499, LONRF1, LPAR3, LPAR6, LPCAT1, LPGAT1, LRIG2, LRRC27, LRRC37B, LRRC39, LRRC4B, LRRC56, LRRC57, LRRC61, LSM10, LUC7L, LUC7L3, LUM, LY6E, LY75, LY86, LY96, LYL1, LYPD3, LYPLA2, LYRM1, LYSMD4, LZTS3, MAFF, MAFK, MALL, MAMDC4, MAP1A, MAP3K10, MAP3K14, MAP4K3, MAP4K5, MAPDA, MAPK8IP1, MAPK8IP3, MAPKAPK3, MASP2, MAST4, MATN1, MB21D2, MBNL2, MC1R, MCCC1, MCTS1, MCUR1, MDFIC, MDM4, ME1, ME2, MEF2D, MEGF6, MEIOC, MEOX1, METTL16, MFAP3L, MFSD1, MGAT5B, MGME1, MICB, MIDEAS, MIDN, MIGA2, MIPEP, MLC1, MLNR, MMP14, MNMIP1, MNT, MPLKIP, MPZL3, MRNIP, MRPL14, MRPL24, MRPL38, MRPL51, MRPS11, MRPS18B, MS4A2, MSN, MSRB2, MSS51, MST1, MT3, MTCH2, MTHFD1L, MTSS2, MTX3, MUC1, MUC20, MX1, MXD3, MXRA7, MYB, MYCBP, MYH3, MYH7B, MYL12A, MYL12B, MYO15A, MYO15B, MYO18A, MYO1B, MYORG, NAA16, NAB1, NABP2, NALF2, NBEAL2, NBPF8, NCKAP1L, NCR3, NCR3LG1, NDN, NDRG4, NDUFA13, NDUFA8, NDUFAF5, NDUFB3, NDUFB5, NDUFB6, NDUFV2, NECAP1, NEDD8, NEFH, NEIL1, NEURL4, NEXN, NFE2L2, NFKBID, NFRKB, NIBAN2, NIPSNAP3A, NKTR, NLGN3, NLRC5, NLRP1, NMI, NOCT, NOL11, NOL4L, NOL9, NOTCH1, NOXA1, NPC2, NPIPA1, NPIPB12, NPIPB4, NPIPB5, NQO1, NR2C1, NR4A1, NR4A2, NR4A3, NRDE2, NRIP3, NRN1, NRP2, NT5C3A, NTN5, NUDT2, NUDT5, NUP153, NUTF2, NXF1, NXT2, OAS1, OAS2, OBSCN, OGT, OLAH, OLFM4, OPN3, ORC6, OSER1, OSGIN1, OSTC, OSTF1, OSTM1, OTOF, OVGP1, P2RY11, PABPC1L, PACC1, PAG1, PAICS, PAM16, PAPSS1, PARD6G, PARP1, PARP6, PARP9, PBX4, PCBD1, PCGF3, PCGF5, PCMT1, PDCD10, PDCD2, PDE4D, PDGFRB, PDP1, PDZD11, PDZD2, PER1, PFKFB2, PFKFB3, PGD, PGGHG, PGM3, PHB1, PHF12, PHF3, PHKG1, PHLDA3, PHLDB2, PHRF1, PIDD1, PIGA, PIGL, PIGX, PIK3R1, PIK3R3, PILRB, PIM1, PIM3, PIN4, PIP4P1, PITPNA, PKN2, PLA2G6, PLAAT4, PLAC8, PLAT, PLCH2, PLD2, PLEKHA7, PLGRKT, PLIN4, PLK2, PLK3, PLSCR1, PLTP, PMP22, PMVK, PNMA2, POC1B, POFUT2, POGLUT2, POLR1C, POLR3E, POLR3K, POU6F1, PPA1, PPA2, PPARD, PPFIA3, PPID, PPIL4, PPP1CA, PPP1R37, PPP1R3E, PRC1, PRCD, PRCP, PRDM15, PRDX3, PRDX4, PRDX6, PRF1, PROM2, PRP4K, PRPF38B, PRPF39, PRPS2, PRR13, PRR22, PRR5, PRRC2C, PRRT2, PRSS35, PRSS36, PRSS53, PSAT1, PSMA5, PSMB10, PSMB11, PSME2, PSTPIP2, PTBP2, PTCH2, PTEN, PTGER2, PTGER3, PTH2R, PTOV1, PTP4A2, PTPN18, PTPN9, PTS, PVR, PXDN, PYGM, QRICH1, QSOX2, R3HDM2, RAB11FIP4, RAB12, RAB13, RAB3A, RAC2, RAC3, RAD54L2, RAG1, RALB, RALGPS1, RAPGEF2, RASGRP2, RASL11B, RBAK, RBBP6, RBM20, RBM34, RBM38, RBM39, RBM5, RBP5, RBSN, RCBTB2, RCN1, REL, RELL1, RETN, REXO1, RFX3, RGCC, RGS19, RHOA, RHOT1, RHOT2, RHPN1, RIC3, RIGI, RIMKLB, RLF, RLIM, RMI2, RNASE6, RNASEH2A, RNASEH2B, RNASEK, RND1, RNF103, RNF125, RNF43, RORA, RPA1, RPRD1B, RPRM, RPS27L, RPS6KA1, RRAGC, RSAD2, RSPH4A, RSRC2, RSRP1, RTN3, RUVBL1, RXYLT1, S100A1, S100A11, S1PR1, SACK1F, SAMD9L, SAMHD1, SAMSN1, SAXO4, SAXO5, SBNO2, SC5D, SCAI, SCARF2, SCCPDH, SCD, SCIMP, SCLY, SCN8A, SCNN1D, SCOC, SCP2, SDHC, SDHD, SEC11A, SEC14L2, SEC22B, SEC31B, SEC61A2, SELENOF, SELENOO, SEMA4C, SEPTIN1, SEPTIN2, SERPINB1, SERPINB2, SERPINF1, SERPINI1, SETD1B, SETD3, SETD7, SFI1, SFRP5, SFSWAP, SGK2, SGSM2, SGTB, SH3BGRL, SH3D19, SH3TC1, SHISA2, SHISA5, SHMT2, SIAH1, SIAH3, SIK1, SIN3B, SKA2, SKAP2, SKIC2, SKIL, SKOR1, SLAMF6, SLC20A1, SLC25A20, SLC25A24, SLC25A29, SLC25A34, SLC25A43, SLC25A45, SLC29A1, SLC2A3, SLC35A4, SLC35C1, SLC39A1, SLC39A14, SLC39A8, SLC40A1, SLC44A1, SLC52A3, SLC5A10, SLC60A1, SLC7A5, SLC9A3, SLC9A8, SLFN11, SLFNL1, SLX4, SMAD7, SMAGP, SMIM14, SMIM20, SMIM30, SMKR1, SMS, SMURF1, SNAPC4, SNAPIN, SNED1, SNIP1, SNRNP35, SNRNP70, SNRPN, SNX15, SNX3, SOCS2, SOS1, SOWAHC, SP100, SP110, SP140, SPAG4, SPAG6, SPATA2, SPATS2L, SPCS2, SPDEF, SPDYA, SPEG, SPINT1, SPNS1, SPON2, SPPL2B, SPTBN5, SPTLC2, SPTSSB, SQOR, SRD5A1, SRPX, SRRM1, SRRM2, ST8SIA1, STAP1, STAP2, STARD3NL, STARD9, STAT1, STIMATE-MUSTN1, STK35, STRADA, STRADB, STX7, SUGP2, SUPV3L1, SUSD1, SUSD2, SYCE2, SYNE4, SYNGR1, SYNM, TAF12, TAF13, TAF1C, TAFA2, TAGLN, TALDO1, TAMALIN, TANC2, TASL, TBCA, TCEA1, TCEAL1, TCEAL8, TCEAL9, TCP11L2, TEKTIP1, TENM1, TENT4A, TEPSIN, TEX101, TFAP2E, TFDP1, TFEB, TG, TGFB3, TGIF1, THAP7, THBS1, THOC3, THOC7, THRA, TIE1, TIMM8B, TINCR, TLR1, TLR5, TM6SF1, TM7SF3, TMED10, TMEM119, TMEM120B, TMEM123, TMEM126B, TMEM14A, TMEM182, TMEM184A, TMEM229B, TMEM230, TMEM237, TMEM254, TMEM273, TMEM41B, TMEM60, TMEM63B, TMEM86A, TMEM87B, TMEM88, TMOD3, TMPRSS5, TMT1A, TMX1, TNFRSF25, TNFSF10, TNFSF11, TNFSF13, TNFSF4, TNNT3, TNPO2, TNRC6A, TNRC6C, TOE1, TOR1A, TOR2A, TOR3A, TOR4A, TP53INP2, TPM2, TPM3, TPP1, TPPP, TRADD, TRAF1, TRAPPC14, TRAT1, TREML2, TRIB3, TRIM22, TRIM69, TRIM7, TRMO, TRMU, TSC1, TSHZ3, TSPOAP1, TSSK4, TSSK6, TTC14, TTC34, TTC39A, TTC9B, TTLL3, TUBA4B, TUBB2A, TUBGCP6, TUSC1, TUSC3, TVP23A, TWF2, TWIST1, TXN, TXNDC12, TXNIP, UBA3, UBAP1L, UBE2E1, UBE2L6, UBE2V2, UBQLN2, UBXN11, UEVLD, UGCG, UGP2, UGT3A2, UHRF2, ULBP2, ULK1, UNC5CL, UNKL, UPB1, UPK3B, USF1, USP18, USP28, USP3, USP36, USP42, UTP15, VAMP1, VAMP8, VASN, VASP, VAT1, VIT, VNN2, VPS26C, VPS33B, VPS53, VPS9D1, VSTM4, WASHC1, WASHC5, WBP1, WDR55, WDR62, WDR90, WDR97, WHAMM, WHRN, WNT1, WNT10B, WNT7A, XAF1, XPNPEP3, XPOT, XRCC5, YJEFN3, YJU2B, YPEL5, ZACN, ZBTB17, ZBTB18, ZBTB21, ZBTB3, ZBTB40, ZBTB7A, ZC3H12A, ZC3H12D, ZDBF2, ZDHHC11B, ZDHHC2, ZFAND1, ZFP28, ZFP30, ZGRF1, ZMIZ2, ZNF121, ZNF136, ZNF14, ZNF154, ZNF184, ZNF222, ZNF250, ZNF274, ZNF276, ZNF277, ZNF316, ZNF324, ZNF326, ZNF331, ZNF335, ZNF350, ZNF367, ZNF394, ZNF417, ZNF426, ZNF432, ZNF439, ZNF446, ZNF468, ZNF483, ZNF484, ZNF513, ZNF529, ZNF548, ZNF557, ZNF571, ZNF587, ZNF587B, ZNF630, ZNF7, ZNF700, ZNF708, ZNF710, ZNF736, ZNF784, ZNF814, ZNF841, ZSCAN18, ZSCAN25, ZSWIM1

Column: pone.0141171.s005.xls-results_0_01_ALL_ENSG-BvC
Caption: This file includes count-based expression data (matrix_counts) and the comparison matrix inputs for DESeq analysis and an overview of the results.(XLS)  Click here for additional data file
Genes (187): ABCB9, ACOXL, ACTN3, ADTRP, ALDH1L2, ALDH5A1, AMN, APOBEC3B, ARHGAP42, ARHGEF39, ATF3, ATP2A2, AURKA, B3GALNT1, B3GAT1, B9D1, BCL11A, BCL3, BHLHA15, BIRC5, BMP6, BUB1, C20orf204, CALCRL, CCNA2, CD24, CD248, CDC20, CDK1, CDKN1A, CDKN3, CENPA, CENPM, CEP55, CGAS, CHPF, CHST15, CKAP4, CKB, CLDN5, CMTM8, COL4A4, COL5A3, CPAMD8, CROCC2, CXCR3, CYP4F22, DCHS1, DEFA1B, DERL3, DUSP4, E2F2, EDARADD, ELL2, ENC1, ESCO2, ESPL1, EVC, EYA2, FA2H, FAM241A, FBLN1, FBLN2, FDXR, FOXJ1, GAS6, GEM, GGT1, GLDC, GLIPR1L2, GNAI1, GPR153, GPR160, GPR183, GPRC5D, GRAMD2B, HAUS3, HDIP1, HEMGN, HMMR, HS3ST1, IER5, IGF1, ITPRIP, ITPRIPL2, JCHAIN, KCNMA1, KCNN3, KIF11, KIF2C, KIF4A, KNDC1, L1TD1, LRRC59, MELK, MESP1, MET, MIDN, MIXL1, MT1E, MXD3, MYEOV, MYO1B, MZB1, NCAPG, NCAPH, NFKBIE, NIBAN3, NPIPA2, NPIPB15, NR4A1, NT5DC2, P2RY14, PACSIN1, PBK, PCDH9, PDP1, PHLDA1, PIF1, PIM3, PLAAT2, PLCH2, PLK1, POC1A, PRRC2A, PTTG1, RAD51AP1, RAD54L, REEP4, RND1, RNF144A, RRM2, SCAMP5, SDC1, SDC4, SEC24D, SERPINF1, SERTAD3, SGPP2, SH3RF2, SHANK1, SHCBP1, SIK1, SLC16A14, SLC1A4, SLC35E4, SLC52A3, SLC7A11, SLCO5A1, SMAD7, SOAT2, SORCS3, SPAG5, SPIB, ST8SIA1, SYDE2, TAFA2, TCF7L2, TMEM171, TMEM63C, TNFRSF17, TNFSF8, TOX2, TP63, TP73, TPX2, TRAM2, TRIM36, TRIP13, TSHR, TUBB4B, TXNDC11, TXNDC5, UBE2C, UPK3A, UTS2R, VSTM4, WARS1, WDR62, WIPI1, XPNPEP2, ZBTB32, ZMYND15, ZNF404, ZNF493, ZNF677, ZNF835

Column: pone.0141171.s005.xls-results_0_01_ALL_ENSG-CONvLOW_f
Caption: This file includes count-based expression data (matrix_counts) and the comparison matrix inputs for DESeq analysis and an overview of the results.(XLS)  Click here for additional data file
Genes (41): ANXA4, ASTL, BCL2L14, C1QB, CACHD1, CX3CR1, CYP4F22, DENND2C, DLGAP1, FAR2, IFI27, IFI44L, IFI6, IFIT1, IFIT3, IGFL2, ISG15, LAMP3, LGALS3BP, MEGF6, MTHFD1L, MYO16, NALF2, NPTX1, OAS1, OAS3, OTOF, PARP9, PDGFRB, PDZD2, PLSCR1, PTGER3, RBM20, RSAD2, SPAG4, TM6SF1, TSHZ3, TSKS, TSSK6, TYMP, USP18

Column: pone.0141171.s005.xls-results_0_01_ALL_ENSG-CONvLplus
Caption: This file includes count-based expression data (matrix_counts) and the comparison matrix inputs for DESeq analysis and an overview of the results.(XLS)  Click here for additional data file
Genes (80): ADGRG1, AFMID, ARHGEF3, ARSD, ASTL, BCL2L1, BCL2L14, CBFB, CD320, CMKLR1, CMPK2, COPZ2, CX3CR1, DDX60, DENND2C, DLGAP1, DTX3L, EPSTI1, ERICH3, FADS3, FAR2, FBXO6, GDF7, GJC2, GPR18, HDX, HERC6, IFI27, IFI44, IFI44L, IFI6, IFIH1, IFIT1, IFIT3, IGFL2, IL4, ISG15, LAMP3, LGALS3BP, LPAR3, LY6E, MAPKAPK3, MEGF6, MEX3B, MICB, MLC1, MRPS18B, MTHFD1L, MX1, NALF2, NFKBID, OAS1, OAS3, OTOF, PARP9, PDGFRB, PDZD2, PLAT, PLEKHH2, PLSCR1, PSME2, PTGER3, PTH2R, RAB3A, RSAD2, SAMD9L, SEMA4C, SEMA7A, SERPINB6, SPAG4, SPATS2L, STAT1, STRADB, TLR5, TM6SF1, TSHZ3, TYMP, USP18, VIT, XAF1

Column: pone.0141171.s005.xls-results_0_01_ALL_ENSG-DSabNEGvPOS
Caption: This file includes count-based expression data (matrix_counts) and the comparison matrix inputs for DESeq analysis and an overview of the results.(XLS)  Click here for additional data file
Genes (33): BST2, CAVIN2, CDK2AP2, CTSK, FBXO6, FCRL5, GRPEL2, IFI35, IL12RB2, ISG15, LAMP3, LAP3, PCK2, PIGU, PPBP, PYCR1, RBFOX2, RTP4, SAMD8, SLC39A10, SP140, SPCS2, ST6GALNAC4, STAT1, TRIM69, TRPM6, TXNDC15, UBE2L6, XRRA1, YARS1, YPEL2, ZNF121, ZNF814

Column: pone.0141171.s005.xls-results_0_01_ALL_ENSG-DSabCONvNEG
Caption: This file includes count-based expression data (matrix_counts) and the comparison matrix inputs for DESeq analysis and an overview of the results.(XLS)  Click here for additional data file
Genes (54): ANXA4, ANXA5, ARSD, ASTL, ATG9A, BCL2L1, BCL2L14, C1QB, C4orf33, CD320, CD33, CDK16, CTSC, CTSS, CX3CR1, CYP4F22, DBH, DENND2C, DLGAP1, DUOX2, FAR2, FBXO6, FCER1G, FCGR3A, FGR, GNGT2, GPR27, KIF11, KIF20A, LAG3, LPGAT1, LSM14A, MEGF6, MELK, MICB, MLC1, MTHFD1L, MYO16, NCF2, OAS3, PDGFRB, PLSCR1, PTGER3, RBM20, SERPINB6, SLC8A1, SPAG4, TLR5, TM6SF1, TSHZ3, TSKS, TSSK6, TYMP, ZNF500

Column: pone.0141171.s005.xls-results_0_01_ALL_ENSG-DSabCONvPOS
Caption: This file includes count-based expression data (matrix_counts) and the comparison matrix inputs for DESeq analysis and an overview of the results.(XLS)  Click here for additional data file
Genes (529): ABCA10, ABCG1, ACAA2, ACSL5, ACTA2, ACVR1B, ADA, ADAMTS1, ADGRG1, ADGRG3, AFMID, AIM2, AIRE, ANKRD9, ANO9, ANXA2, ANXA4, ANXA5, AOAH, APBB3, APOBEC3C, APOBEC3G, APOL1, AR, ARHGAP18, ARHGEF7, ARID5A, ARL6IP6, ARRDC2, ARSD, ASCL2, ASIC3, ASPNAT, ASTL, ATG16L1, ATG9A, ATP2B1, ATPAF1, AZI2, B4GALT2, BCAS1, BCL2L1, BCL2L14, BIVM, BLVRA, BNIP3L, BRD1, BST2, C17orf107, C1GALT1C1, C4orf33, CACHD1, CALHM2, CALR, CAPN14, CAPN2, CARD16, CARMIL1, CARMIL3, CASP1, CASP4, CASS4, CBFB, CCDC141, CCDC174, CCDC78, CCDC9, CCNJ, CCR4, CCR5, CCR7, CCR9, CD320, CD38, CDCA7, CDKN2B, CDS1, CEACAM1, CEND1, CEP15, CHD1, CHKB, CHMP5, CHRNB1, CHRNE, CHST12, CIAO2A, CIMAP1B, CKS1B, CLIC3, CLN8, CMPK2, CNNM1, COL1A1, COPZ2, COQ8A, COX10, COX5A, CREM, CRY1, CSAD, CSNK1D, CTH, CTSC, CTSS, CX3CR1, CXCL10, CXCL13, CYP2J2, CYP4F22, CYP4V2, DCLRE1A, DCTN6, DCTPP1, DDX60, DLGAP1, DNASE2, DRAP1, DRC5, DTHD1, DTX3L, DYNLL1, EAF2, EGFL6, EIF2AK2, ENO1, EPAS1, EPHB2, EPSTI1, ERICH3, ERP44, ETV3, ETV7, FAM117B, FAM193B, FAR2, FBRSL1, FBXL8, FBXO6, FCER1G, FDFT1, FGF9, FGR, FLYWCH1, FUCA2, GALM, GALR2, GBP1, GBP4, GCNT1, GCNT4, GDF7, GEM, GFRA2, GGCT, GJB6, GJC2, GMEB2, GMPR, GNGT2, GOLGA8A, GON7, GPC2, GPR132, GPR155, GPR18, GPRIN1, GSDMD, GSR, GSTK1, GTF3C2, GTF3C6, GTSF1, GZMA, GZMB, H1-4, H2BC12, H2BC5, HACD4, HAUS1, HAUS8, HDDC2, HDX, HELZ2, HERC5, HERC6, HFE, HIC2, HIGD1A, HIKESHI, HIP1R, HMGN4, HPS3, HS3ST3B1, HSD11B1, HSF2, HTATIP2, IBA57, ICMT, ICOSLG, ID3, IDH2, IFI27, IFI35, IFI44, IFI44L, IFI6, IFIH1, IFIT1, IFIT2, IFIT3, IFITM1, IFITM2, IFNG, IFNGR1, IFT25, IGFL2, IL12RB2, IL21R, IL2RG, INPP5A, IP6K1, IRF5, IRF7, ISG15, ISG20, IST1, ITPKB, JMJD7-PLA2G4B, JPT1, KCNA6, KCTD21, KDM4B, KDM6B, KIAA1586, KIFC2, KLHDC7B, KLHL17, KLHL25, KRT72, KRT73, KRT86, LAG3, LAMP3, LAMTOR2, LAP3, LAT, LEPROTL1, LGALS3BP, LGALS9, LGALS9B, LGR4, LMAN1, LMNTD2, LONRF1, LPAR3, LRRC20, LY6E, LY96, LYPD3, MAFK, MALL, MAPKAPK3, MATN1, MCTS1, ME2, METRNL, MEX3B, MICB, MIPEP, MLC1, MOXD1, MPZL3, MRPS11, MT2A, MT3, MTHFD1L, MTMR6, MX1, MX2, MYB, MYD88, MYL12A, N4BP3, NAB1, NAB2, NABP2, NALF2, NDN, NDUFB5, NEB, NEFH, NEXN, NFE2L2, NFKBID, NKAIN1, NMI, NOG, NPTX1, NQO1, NRDC, NRDE2, NRP2, NT5C3A, NTSR1, NUTF2, OAS1, OAS2, OAS3, OASL, OBI1, OGT, OPTN, OSTF1, OTOF, OXT, PAICS, PAQR4, PARP12, PARP9, PBX1, PCBD1, PCK2, PDCD5, PDE6D, PDGFRB, PDIA6, PDZD2, PFKFB3, PFKP, PFN1, PGGHG, PHB1, PHF11, PHLDA3, PHRF1, PIN4, PLEKHH2, PLGRKT, PLK3, PLSCR1, PMVK, PNMA2, PNPT1, POGLUT2, POLR3K, PPP1CA, PPP1CB, PPP1CC, PRDX1, PRDX4, PRF1, PRPS2, PRR5L, PRSS36, PRTN3, PSAT1, PSMA5, PSME1, PSME2, PTGER2, PTGER3, PTPN18, PTPRE, PXDN, PYCARD, PYCR1, QSOX2, RAB30, RAB3A, RAC3, RALB, RASGEF1B, RB1CC1, RBCK1, RBFOX2, RCBTB2, RGCC, RGMA, RHOT1, RHOT2, RNASEH2A, RNF25, RPRD1B, RRN3, RSAD2, RTP4, RUFY4, RXYLT1, S100A11, S1PR1, SACK1F, SAMD3, SAMD9L, SAMHD1, SAMSN1, SART3, SC5D, SCARF2, SDC1, SEC14L2, SEMA4C, SEMA6C, SERPINB1, SERPINB2, SERPINB6, SERPINE1, SETD7, SFXN1, SGSM2, SHFL, SHISA5, SIGLEC1, SIGMAR1, SKA2, SKIL, SLA, SLAMF6, SLAMF7, SLC16A10, SLC19A2, SLC23A3, SLC25A20, SLC25A29, SLC25A4, SLC29A1, SLC35B3, SMAGP, SMS, SNIP1, SOX4, SP100, SP110, SP140, SPAG6, SPATS2L, SPDYA, SPON2, SPPL2B, SPTBN4, SPTLC2, SQOR, SRD5A1, SSBP1, STARD3NL, STAT1, STRADB, SUSD1, TAF1C, TANC2, TBCA, TFDP1, TGIF2, THBD, THBS1, THRA, TLR5, TM6SF1, TMEM126B, TMEM178B, TMEM184A, TMEM245, TMEM86A, TNFSF10, TNRC6C, TOR3A, TPM2, TPM3, TRADD, TRAFD1, TREX1, TRIB3, TRIM22, TRIM25, TRIM69, TSHZ3, TSPAN9, TST, TTLL3, TWIST1, TXN, TYMP, UBA3, UBE2L6, UCHL1, UEVLD, USB1, USP18, USP28, USP36, USP51, VIT, WARS1, WDR31, XAB2, XAF1, XPOT, YARS1, YIPF1, YJEFN3, ZBP1, ZBTB18, ZBTB7A, ZFP30, ZFP37, ZFYVE9, ZNF17, ZNF184, ZNF200, ZNF222, ZNF227, ZNF250, ZNF253, ZNF257, ZNF268, ZNF274, ZNF304, ZNF324, ZNF331, ZNF417, ZNF426, ZNF506, ZNF529, ZNF530, ZNF549, ZNF570, ZNF571, ZSCAN18, ZSCAN22

Column: pone.0141171.s005.xls-results_0_01_ALL_ENSG-CONvCON
Caption: This file includes count-based expression data (matrix_counts) and the comparison matrix inputs for DESeq analysis and an overview of the results.(XLS)  Click here for additional data file
Genes (74): ABCB4, ADAM28, AHNAK2, APBB2, ARHGAP24, BANK1, CD19, CD22, CD40, CDK14, CENPK, CIITA, CLCN4, CLIC4, CNTNAP2, COBLL1, COL19A1, CORO2B, CSF3R, DENND5B, DIRAS1, DTX4, EBF1, FCER2, FCRL1, FCRL2, FCRL5, FCRLA, FGL2, GNB4, HDAC9, HHEX, HLA-DQA1, HLA-DQB1, HRK, IL13RA1, IRF8, KCNH8, KHDRBS2, KLHL14, LARGE1, LYN, MACROD2, MARCHF1, MEF2C, MS4A1, MYO1E, NETO1, NIBAN3, OSBPL10, PAX5, PCDH9, PEG10, PHACTR1, PLA2G4C, PLEKHG1, PTGS2, S100A8, S100A9, S100B, SESTD1, SNX22, SPIB, ST14, SWAP70, SYNPO, TBC1D9, TCF4, TCL1A, TMEM273, TNS3, TSPAN13, VAV2, WDFY4

Column: pone.0141171.s005.xls-results_0_01_AB_ENSG-CONvSLE
Caption: This file includes count-based expression data (matrix_counts) and the comparison matrix inputs for DESeq analysis and an overview of the results.(XLS)  Click here for additional data file
Genes (200): ABCG1, ACSL3, ACSL5, ADGRG1, AK2, ANXA4, ANXA5, AOAH, APOBEC3C, APOBEC3G, ARL8B, ARRDC2, ATG16L1, ATPAF1, BATF, BCL2L1, BCL2L13, BCL9L, BST2, CAPN2, CARD16, CASP1, CASP4, CBFB, CD320, CD38, CD5, CFL1, CHMP5, CIAO2A, CLIC3, CMPK2, COQ8A, COX5A, CRY2, CSNK1D, CTSC, CTSS, CX3CR1, CYFIP2, CYP4V2, DCTPP1, DDX27, DDX60, DRAP1, DTX3L, ENO1, EPSTI1, FAM120A, FASN, FBXL8, FBXO6, FCER1G, FGR, FIBP, FZR1, GBP1, GMEB2, GPR18, GZMA, GZMB, H2BC12, HACD4, HAUS1, HCLS1, HDDC2, HERC5, HERC6, HMGN4, HNRNPA3, HTATIP2, ICMT, IDH2, IFI35, IFI44, IFI44L, IFI6, IFIH1, IFIT1, IFIT3, IFITM1, IFITM2, IL12RB1, IL2RG, ISG15, ITPA, ITPKB, JPT1, KAT5, KDM6B, LAG3, LAMP3, LGALS3BP, LGALS9, LY6E, MAPK9, MAPKAPK3, MCTS1, MDFIC, ME2, MEPCE, METTL16, MFHAS1, MRPS11, MX1, MXD4, MYL12A, NABP2, NR1H2, NRDC, NT5C3A, NUDT5, NUTF2, OAS1, OAS2, OAS3, OSTF1, PA2G4, PARN, PARP9, PDCD2, PDCD4, PDE6D, PFKFB3, PFN1, PGGHG, PHB1, PHRF1, PLGRKT, PLK3, PLSCR1, PPP1CA, PPP1CC, PRDX4, PRF1, PRPS2, PRR13, PSMC5, PSME1, PSME2, PTGER2, PTP4A2, PTPN18, PTPN9, PYCARD, RANBP2, RB1CC1, RGCC, RHOT1, RNF25, RPS6KA1, RSAD2, S1PR1, SAMD3, SAMD9L, SART3, SEC14L2, SERPINB6, SFXN1, SHISA5, SIGMAR1, SIK3, SKI, SLAMF7, SLC5A6, SLC7A5, SMAD7, SMS, SP110, SP140, SPATS2L, SPOCK2, SPON2, STAT1, STRADB, SYAP1, TBCA, TECR, TFDP1, THRA, THRAP3, TMEM126B, TOR3A, TPM3, TRAFD1, TREX1, TSHZ1, TUBA4A, TYMP, UBE2L6, USP18, USP36, XAB2, XAF1, XPOT, YPEL3, ZBTB18, ZBTB7A, ZNF274, ZNF506

Column: pone.0141171.s005.xls-results_0_01_AB_ENSG-CONvSLE_f
Caption: This file includes count-based expression data (matrix_counts) and the comparison matrix inputs for DESeq analysis and an overview of the results.(XLS)  Click here for additional data file
Genes (572): ABCF3, ABCG1, ABTB1, ACAA2, ACAT1, ACSL3, ACSL5, ADGRG1, AHCY, AIDA, AK2, AKR1A1, ANAPC2, ANKHD1, ANKRD11, ANXA2, ANXA4, ANXA5, AOAH, AP1G1, AP1S1, AP2M1, AP5Z1, APOBEC3C, APOBEC3G, ARF3, ARFGAP1, ARHGEF18, ARHGEF7, ARID5A, ARIH1, ARL6IP5, ARL6IP6, ARL8B, ARPC1B, ARPC3, ARPC5, ARRDC2, ASXL1, ATG16L1, ATG4D, ATG9A, ATP5F1C, ATP5MK, ATP5PF, ATP6V0E1, ATP6V0E2, ATPAF1, ATXN7, BAG1, BATF, BAZ2A, BCL2L1, BCL2L13, BCL9L, BMAL1, BRD1, BRD4, BRD9, BRK1, BSDC1, BST2, CACTIN, CALR, CANX, CAP1, CAPN2, CARD16, CASP1, CASP4, CBFB, CBX3, CCDC57, CCDC71, CCNL2, CCR7, CD320, CD38, CD48, CD5, CD53, CDC42, CDK16, CEMIP2, CFAP410, CFDP1, CFL1, CHCHD3, CHD1, CHERP, CHMP5, CHORDC1, CHP1, CIAO2A, CKS1B, CLASRP, CLIC3, CLK4, CLN3, CMPK2, COG1, COMMD8, COMT, COPZ1, COQ8A, CORO7, COTL1, COX11, COX5A, COX7A2L, CPSF1, CRTC2, CRY2, CSNK1D, CSTB, CTNNBL1, CTSC, CTSS, CUEDC2, CWC27, CX3CR1, CYFIP2, CYP4V2, CYRIB, CYTH1, DAD1, DBI, DCTD, DCTPP1, DDX27, DDX56, DDX60, DENR, DGCR2, DHRS4, DHRS4L2, DHX30, DHX36, DHX38, DIS3L2, DMAP1, DNASE2, DPH1, DRAP1, DRG1, DTX3L, DUS3L, DUSP23, DYNC1LI2, DYNLL1, DYNLRB1, EAF2, ECHS1, EEIG1, EGLN2, EIF2AK2, EIF3I, EML4, ENO1, EPSTI1, ERCC5, ERP44, ERVK3-1, ETFA, FAM120A, FASN, FASTK, FBRSL1, FBXL8, FBXO6, FCER1G, FGR, FIBP, FKBP1A, FLYWCH1, FZR1, GBP1, GBP4, GDI2, GET3, GGA3, GGCT, GHDC, GHITM, GIGYF2, GLIPR2, GLRX3, GMEB2, GMFG, GMPR2, GNAI2, GNG5, GOLGA8B, GPCPD1, GPI, GPR18, GPS2, GRAMD1A, GSTO1, GTF3C2, GTF3C5, GTF3C6, GZMA, GZMB, H2BC12, HACD4, HAUS1, HCLS1, HDDC2, HERC3, HERC5, HERC6, HEXB, HIGD1A, HIKESHI, HIP1R, HMGN4, HNRNPA3, HNRNPR, HPRT1, HTATIP2, ICMT, IDH2, IER3IP1, IFI27, IFI35, IFI44, IFI44L, IFI6, IFIH1, IFIT1, IFIT3, IFITM1, IFITM2, IGBP1, IL12RB1, IL2RA, IL2RG, ING5, IQSEC1, ISG15, ISOC2, IST1, ITPA, ITPKB, JPT1, KARS1, KAT5, KDM6B, KHNYN, KIAA2013, KIF21B, KLHDC2, LAG3, LAMP3, LAMTOR2, LAP3, LCP1, LGALS3BP, LGALS9, LIME1, LMAN1, LMBR1L, LRCH4, LRRC37B, LUC7L2, LY6E, LYPLA1, LYRM1, MADD, MAFK, MAP2K7, MAPK8, MAPK8IP3, MAPK9, MAPKAPK3, MARCHF6, MAU2, MCTS1, MDFIC, ME2, MEA1, MEPCE, METTL16, MFF, MFHAS1, MIDEAS, MRPL24, MRPL38, MRPS11, MSN, MUTYH, MX1, MXD4, MYCBP, MYL12A, MYL12B, NABP2, NAXD, NDUFA11, NDUFA12, NDUFB10, NDUFB3, NDUFB5, NEDD8, NELFA, NFKB2, NFRKB, NLRP1, NMI, NOL6, NR1H2, NRDC, NT5C3A, NT5DC1, NUDT5, NUTF2, NXF1, OAS1, OAS2, OAS3, OGA, OSTC, OSTF1, OSTM1, OXCT1, PA2G4, PARK7, PARN, PARP9, PCIF1, PCK2, PCNX3, PDCD10, PDCD2, PDCD4, PDE6D, PDIA6, PDXDC1, PEA15, PFDN1, PFKFB3, PFN1, PGAM1, PGGHG, PHB1, PHF10, PHF12, PHRF1, PIK3CD, PIK3IP1, PILRB, PIP4K2A, PIP4P1, PITPNA, PKD1, PLAAT4, PLCD1, PLGRKT, PLK3, PLSCR1, PMVK, PNPLA2, POC1B, POLR3E, POLRMT, PPA1, PPAN, PPP1CA, PPP1CC, PRDX1, PRDX4, PRDX6, PRF1, PRP4K, PRPS2, PRR13, PRR5L, PRRC2C, PSMA5, PSMC5, PSMD14, PSMD4, PSME1, PSME2, PTGER2, PTP4A2, PTPA, PTPN18, PTPN9, PWP2, PYCARD, QRICH1, RAB11FIP4, RAF1, RALB, RANBP2, RANBP3, RANGAP1, RASGRP2, RB1, RB1CC1, RBBP7, RBM34, RBM5, REEP5, REXO1, RGCC, RHOA, RHOF, RHOT1, RHOT2, RNF166, RNF216, RNF25, RNF44, RPN2, RPS6KA1, RRAGC, RSAD2, RTN3, RWDD4, RYK, S1PR1, SAFB2, SAMD3, SAMD9L, SAP30BP, SART3, SBNO2, SCAF1, SCP2, SDHC, SEC11A, SEC14L2, SEC31A, SELENOO, SEPTIN7, SERINC5, SERPINB6, SET, SETD1B, SETD3, SFPQ, SFXN1, SH3BGRL, SHISA5, SHMT2, SIGMAR1, SIK3, SKA2, SKI, SLA, SLAMF7, SLC20A1, SLC25A20, SLC25A45, SLC35A4, SLC35B2, SLC5A6, SLC66A3, SLC7A5, SMAD7, SMIM7, SMPD4, SMS, SNRPE, SNX3, SNX6, SP110, SP140, SPATS2L, SPCS1, SPCS2, SPOCK2, SPON2, SPTLC2, SQOR, SREBF1, SRM, SRSF2, SRSF6, STARD3NL, STAT1, STRADA, STRADB, STX8, SUN1, SUPT5H, SUPV3L1, SYAP1, TALDO1, TBC1D10A, TBC1D2B, TBCA, TCEA1, TCTA, TECR, TESC, TFDP1, THAP7, THOC7, THRA, THRAP3, TLE3, TM7SF3, TMC8, TMED10, TMED3, TMEM101, TMEM126B, TMEM259, TMSB4X, TNRC18, TOR2A, TOR3A, TPM3, TPP1, TPST2, TRABD, TRAF1, TRAFD1, TRAPPC1, TRAPPC3, TREX1, TRIM69, TRMU, TTC1, TUBA4A, TUBGCP6, TUT4, TXN, TXNDC12, TYMP, UBE2E1, UBE2I, UBE2L3, UBE2L6, UBE2O, UCHL5, UFC1, UGP2, UNK, UPF1, UQCRC1, USB1, USP11, USP16, USP18, USP20, USP36, VAMP8, VIM, VPS26C, WBP1, WDR74, XAB2, XAF1, XPOT, XRCC5, YIPF1, YPEL3, ZBTB17, ZBTB18, ZBTB7A, ZFYVE27, ZNF274, ZNF276, ZNF3, ZNF316, ZNF506, ZSCAN18
